Paper: PMC10755925
Source: Rummagene, which extracts columns of genes from supplementary tables. Genes are given as human symbols even where the study used another organism, and not in the table's order.

Column: DataSheet_2.xlsx-Supplementary_Table_16-Gene
Caption: Click here for additional data file
Genes (11): ABCB10, SOD1, CAT, MPV17, PEX14, ABCB1, ABCA3, PEX10, ABCC1, ABCG2, P4HA1
